Paper: PMC12519383
Gene lists read by software from the paper's tables and supplementary files (Rummagene). Names were converted to human gene symbols, whatever the organism studied; row order is not kept.

Column: bmjopen-15-9-s001.docx-0-Exposure
Genes (88): A4GALT, ADA2, ANOS1, ARL1, BCAM, BST1, C1orf56, C4A, CA10, CD38, COXFA4L3, CPA2, CPA4, CREB3L4, CST7, CST8, CTF1, CTSH, CUZD1, CX3CL1, CYCS, DHX8, DKK4, DVL2, EHMT2, EMID1, EPYC, FGF1, FURIN, GGH, GJA1, GLCE, GRP, GZMB, HLA-DQA2, HMGN1, IGDCC4, IL12RB2, IL27RA, KLK14, LAMC2, LILRB4, LRPAP1, LTF, MBL2, MICB, MMP10, MMP8, MRPL33, MSMP, NAGK, NAPB, NGFR, NOG, OAS1, OLA1, PCDH10, PLXNC1, PMEPA1, POMC, PSAPL1, PSD, PSD2, PTGR1, PYGL, RETN, RFNG, RPN1, SAA1, SDF2L1, SIGLEC14, SIRT2, SPINK6, SPOCK1, SUN5, SVEP1, TBCA, TMEM59L, TNFRSF1B, TNFSF11, TREM1, USP25, VARS1, VCAM1, VEGFD, VIT, VTA1, XG

Column: bmjopen-15-9-s001.docx-2-Exposure
Genes (17): ARL1, BCAM, BST1, C1orf56, C4A, CPA4, GJA1, LILRB4, MMP10, MMP8, MRPL33, OAS1, PENK, PSD2, RFNG, SDF2L1, USP25
